Paper: PMC10912014
Source: Rummagene, which extracts columns of genes from supplementary tables. Genes are given as human symbols even where the study used another organism, and not in the table's order.

Column: 41397_2024_328_MOESM1_ESM.docx-0-Gene
Genes (10): AARSD1 ALDH18A1 APRT CA3 DTX1 FAM228A ITPA MATN2 SMARCA5 SPNS3
